Paper: PMC3352408
Source: Rummagene, which extracts columns of genes from supplementary tables. Genes are given as human symbols even where the study used another organism, and not in the table's order.

Column: eva0002-0081.nxml--Gene_symbol
Caption: the RAI1 gene was inferred as subject to positive selection for the primate-origin lineage (**Table 3**)  Evidence for positive selection on genes associated with human neurogenetic sister-disorders, from maximum likelihood analysesIL3RAGTPBP6ASTMLP2R8YCLDN5GNB1LZNF74COMTUFD1LRAI1RFC2
Genes (10): ASMTL, IL3RA, CLDN5, RAI1, ZNF74, RFC2, UFD1, COMT, GTPBP6, GNB1L
